Paper: PMC2039784
Gene lists read by software from the paper's tables and supplementary files (Rummagene). Names were converted to human gene symbols, whatever the organism studied; row order is not kept.

Column: 12035_2007_Article_36.nxml--Chemokine
Caption: 60 studies describe chemokine expression in neurons under physiological and pathological conditions (see Table **1**)  Neuronal chemokine expressionCCL2rmCCL3CCL4CCL5CCL20CCL21CXCL1/2/3CXCL8CXCL9CXCL10macCXCL11CXCL12CX3CL1
Genes (12): CCL2, CCL20, CCL21, CCL3, CCL4, CCL5, CX3CL1, CXCL10, CXCL11, CXCL12, CXCL8, CXCL9
